Paper: PMC10899210 (part 10 of 25)
Source: Rummagene, which extracts columns of genes from supplementary tables. Genes are given as human symbols even where the study used another organism, and not in the table's order.

Column: 41537_2024_439_MOESM2_ESM.xlsx-Supplementary_Data_File_S8-Unnamed_546
Genes (32): ACSL4, ADGRG1, AMER2, ATP5MGL, BRSK2, C14orf132, C17orf100, CALM1, DGUOK, EFCAB14, FRRS1L, HAUS8, HES1, HSPA2, KCNJ9, LSM14A, LYNX1, MCUB, MGP, MSRB1, OSGEP, PDGFRA, POMK, RAI2, RAPGEF4, RIGI, SCN3B, SEC31B, SH3PXD2B, TREH, TUBB3, UBE2NL

Column: 41537_2024_439_MOESM2_ESM.xlsx-Supplementary_Data_File_S8-Unnamed_547
Genes (24): ADH1A, ASPA, C1orf216, CDC7, CLASP2, CNKSR2, FMNL2, HPS5, KBTBD11, KIT, KLF16, KRT84, PLEKHA7, PTBP3, RACK1, RTL10, SETD3, SEZ6L2, SPATA31H1, SYT1, TAFA5, TCEAL6, TRIM47, TUBA1A

Column: 41537_2024_439_MOESM2_ESM.xlsx-Supplementary_Data_File_S8-Unnamed_548
Genes (29): ADPRM, ALCAM, ARHGAP33, CARMIL3, CAVIN2, CDKN2D, CNTD1, CXCR4, EXOC8, FSD1, HLF, LYN, MAGEA1, MFAP3L, NCAPH2, NEXMIF, NTRK1, PADI2, PIK3C2A, RASAL1, RASGRF1, SERP2, SGO1, SH3GL3, SHTN1, SLC5A2, SOX10, TMEM132A, TUBA1C

Column: 41537_2024_439_MOESM2_ESM.xlsx-Supplementary_Data_File_S8-Unnamed_549
Genes (29): BAG3, CCNF, EN2, FAM8A1, GPATCH11, GREM2, GRIA2, IGFBP3, IQSEC3, LIN7B, MICAL2, MT1F, MYO6, NAP1L2, OR13H1, PABPC4, PHACTR3, PIK3R1, PPP1R14A, RPH3A, RPL19, RPS2, SAMTOR, STXBP6, TFPT, TMOD2, TTYH2, VASH2, ZNF704

Column: 41537_2024_439_MOESM2_ESM.xlsx-Supplementary_Data_File_S8-Unnamed_550
Genes (29): AMIGO3, CCNA1, CDK5R2, CMTR2, CSTB, CYP26A1, DOCK1, GPATCH8, HMGB3, IGFBP5, KCTD2, KMT2A, LARP6, LDHB, MEAK7, MICAL2, OARD1, PREX2, PTH1R, PTPN11, RAB14, RGS5, RSPO3, SH3PXD2A, SOCS7, SYT5, TMEM151A, TMOD2, ZNF704

Column: 41537_2024_439_MOESM2_ESM.xlsx-Supplementary_Data_File_S8-Unnamed_551
Genes (24): AADAT, CRABP2, EI24, ENO1, ERBIN, F2R, FGL1, GOLGA7B, MAP2, MRPL57, NCAPH2, PALM3, PPP1R11, PRAG1, PTPN6, RAB11FIP4, RASSF8, RIC8B, RNF5, SCARA3, SPSB4, TTLL7, VSTM2B, ZBTB14

Column: 41537_2024_439_MOESM2_ESM.xlsx-Supplementary_Data_File_S8-Unnamed_552
Genes (34): ACTR10, AGXT, ALAS2, C1QL1, CA2, CDON, CFAP20, DZIP1, EMC2, FBN3, FBXO41, GPATCH11, GPRIN2, GRIP1, IGF2BP3, IGSF21, INTS13, JAKMIP1, MATCAP1, PHKG2, PITPNM3, PKIA, PRKCA, RAB23, RASAL1, SERPINA3, SLC6A17, SLC8A1, SNORC, STAU2, TMEM35A, TRIM2, USP27X, USP53

Column: 41537_2024_439_MOESM2_ESM.xlsx-Supplementary_Data_File_S8-Unnamed_553
Genes (30): ADGRB1, C17orf100, C2orf72, CENPW, DCLRE1B, DDR1, DIO2, DLGAP3, ERG28, FANCF, FRMD6, HP1BP3, HRH3, IDH1, INA, KHDC4, KIF13B, KIFAP3, NAT14, NDUFAF5, NDUFS7, PIAS2, PLEKHH1, PPP1R11, RDH11, SEMA4G, SLC7A5, SRC, STK39, WDR86

Column: 41537_2024_439_MOESM2_ESM.xlsx-Supplementary_Data_File_S8-Unnamed_555
Genes (26): AGO2, APOC1, BCAN, C10orf95, CANX, CDKL2, DLK1, ELAPOR1, GNAZ, GRB10, HPF1, HSPA12A, INTS13, MAP4, MTERF3, PAQR8, PHACTR3, PLGRKT, PRR13, RAB11A, RAPGEFL1, RCBTB2, REC8, SLC2A1, SYNPO, VXN

Column: 41537_2024_439_MOESM2_ESM.xlsx-Supplementary_Data_File_S8-Unnamed_556
Genes (27): ATG101, AUNIP, BCHE, CCDC88C, CMTM4, CRKL, ENC1, ETFRF1, GSTA4, HBA2, IFNGR1, KCND2, MBNL1, NAT14, NRDC, NUDT18, PARD6G, PRODH, RPL39L, SDE2, SHC2, SOX10, SPSB4, STUM, SYNPR, TRAK2, YWHAZ

Column: 41537_2024_439_MOESM2_ESM.xlsx-Supplementary_Data_File_S8-Unnamed_557
Genes (28): APC, ARHGEF10L, CACUL1, CAV1, CCDC186, DACT3, ENO3, FBXL7, GFOD1, GNL1, LCK, LGI4, MCRIP2, MT1G, PIANP, PLXNB1, POMK, PPM1E, RPIA, RPS14, SH3GL2, SPN, SUSD6, SYT12, TENM4, TMEM35B, TRIM2, WNK3

Column: 41537_2024_439_MOESM2_ESM.xlsx-Supplementary_Data_File_S8-Unnamed_558
Genes (32): ARHGEF25, ARL14EP, BAG5, CDH1, CENPI, CTIF, FIBIN, GALNT16, GATM, GFRA1, GON7, HENMT1, HLA-DQB1, ITGA7, KMT2A, LGI1, MAZ, NDUFAF8, NECTIN3, NUDCD3, NUDT18, PNMA3, PTK7, R3HCC1L, RIBC2, RIOX1, SELENOP, SH2B2, SPIDR, SYN2, TMEM163, TNFSF12

Column: 41537_2024_439_MOESM2_ESM.xlsx-Supplementary_Data_File_S8-Unnamed_559
Genes (30): AMPH, ANKRD29, AUNIP, BORCS8, C1QTNF4, CACHD1, CMTM5, DGCR6, EEF2, EGFR, EPOP, FGF13, FGR, GLS2, IFNGR2, IMP4, KCNH2, KIAA0408, LARP6, LRRC17, MAPK14, MLLT11, PDIA2, PRUNE2, RALB, RAPGEF5, SLC2A3, TFAP2E, TOX2, ZFP28

Column: 41537_2024_439_MOESM2_ESM.xlsx-Supplementary_Data_File_S8-Unnamed_560
Genes (26): ASH2L, BOD1L1, CACUL1, CAMKK1, CDH22, CDO1, COL6A2, CRLF1, FAM107A, FGF13, FOXM1, HMGA1, HSPB6, IKBIP, MCC, NKAIN4, PPM1G, PTK2, PTPN14, RALB, RIMS3, SELENOT, SMOX, TMEFF1, TMEM151B, TMEM272

Column: 41537_2024_439_MOESM2_ESM.xlsx-Supplementary_Data_File_S8-Unnamed_561
Genes (29): ADGRA1, APBA1, ATP2B2, ATP5PO, BTRC, CACNA2D2, CCR3, CISD2, EMC3, GPAT4, GPIHBP1, HEY1, KAZN, KLHL12, LGR4, MEIS3, NDN, NKAIN4, PAQR8, PPT2, PRMT1, PUM3, RALB, RGS11, RHPN1, RMP64, TPD52L1, TSSK2, USP2

Column: 41537_2024_439_MOESM2_ESM.xlsx-Supplementary_Data_File_S8-Unnamed_562
Genes (27): AP3B2, ATOSA, AXIN1, CDKN1C, CRYM, DENND2D, FRMD3, GRIP1, GUCY1A1, KITLG, LYNX1, MAG, MCRIP2, NFKBIB, NOC4L, NOTCH4, NR1D1, PCDHB2, PLGRKT, PPP1R3E, PRIMA1, PTOV1, RAI2, TCEAL6, TOX4, TYRO3, WDR45B

Column: 41537_2024_439_MOESM2_ESM.xlsx-Supplementary_Data_File_S8-Unnamed_563
Genes (25): CBX8, CCDC6, CMTM4, COBL, ENPP1, GPR137B, HLA-DRB1, INS-IGF2, ISYNA1, KIAA1549, LRCH2, MAL, MAML1, ME1, MLLT3, PATL1, PLCH2, PPFIA3, RND1, SOX15, SPON1, STK17B, SVEP1, TLCD5, UST

Column: 41537_2024_439_MOESM2_ESM.xlsx-Supplementary_Data_File_S8-Unnamed_564
Genes (31): CFAP36, DAZAP1, DXO, FBXW7, FNDC3A, HENMT1, ICE1, KCNQ2, LIMS2, NUDT3, PCBD1, PHGDH, PIANP, PTPRU, RBFOX3, RPGRIP1L, RSPH14, SHANK1, SHROOM2, SLC12A2, SLC25A4, SMAD9, SST, ST3GAL5, TACC3, TDRP, TMEM120B, TRIM2, TUB, VPS50, YJEFN3

Column: 41537_2024_439_MOESM2_ESM.xlsx-Supplementary_Data_File_S8-Unnamed_565
Genes (30): ADCYAP1R1, AKT1, APBA1, CIBAR1, CXCR4, DEPDC1, DIRAS1, EEF1AKMT2, EFHD2, ENO3, FOXG1, GAMT, HPCA, INS, LEMD1, MAGEB18, NRXN2, PCCA, PIAS2, RIOX1, RNF208, SERPINE1, SLC71A2, SORBS2, SRPRA, SYNGR3, TNNT1, TNS2, TRNP1, ZXDB

Column: 41537_2024_439_MOESM2_ESM.xlsx-Supplementary_Data_File_S8-Unnamed_566
Genes (27): ABRAXAS2, CCDC33, CCN2, CENPI, CFAP36, CYRIB, EBF2, EI24, FAM131B, FAM217B, GJC1, GPR180, HDAC11, IFNG, MEX3D, NAT14, PLXNC1, PPP2R2C, PTX3, SCN4B, SHD, SLC16A9, SUSD6, TMCC2, TMEM54, ZBTB14, ZNF709

Column: 41537_2024_439_MOESM2_ESM.xlsx-Supplementary_Data_File_S8-Unnamed_567
Genes (29): ACBD7, ACHE, BICRAL, CCDC14, CCDC177, CELF4, COL5A3, DDX3Y, DHRS3, DNAJC6, DTD2, GPR37L1, KIF3C, LMTK1, MCRIP1, MTA1, NOTCH1, NR2F2, OSBPL6, PAPPA, PAX2, PNMA2, PTPA, RASL12, RBMS1, SEC23A, SLC6A11, THNSL1, TICRR

Column: 41537_2024_439_MOESM2_ESM.xlsx-Supplementary_Data_File_S8-Unnamed_568
Genes (24): ABHD16A, ASS1, DEFA5, DPH7, EIPR1, GAMT, GLYR1, IARS1, JADE1, LMTK3, MT1M, NAXE, NDUFS7, PNMA2, PXDC1, RAB11FIP4, RORA, S100A4, SELENOP, SF3A2, SH3BGR, SPARC, STMN2, ZNF655

Column: 41537_2024_439_MOESM2_ESM.xlsx-Supplementary_Data_File_S8-Unnamed_569
Genes (30): APC2, ARL4D, C1orf216, CFAP20, DAXX, DDIT4L, EAF1, ECH1, EHMT2, HES1, HHATL, HTRA1, INTS13, LGALS13, MAGEH1, MALSU1, MAP6, MRNIP, PARVA, PCDHGC3, PLEKHM1, SCN2B, SMIM45, SND1, THBS1, TRIM2, VAV3, WAPL, ZC2HC1A, ZNF229

Column: 41537_2024_439_MOESM2_ESM.xlsx-Supplementary_Data_File_S8-Unnamed_570
Genes (27): APC, CAMKMT, CBX3, DUSP26, ESRRG, FAXDC2, FLNC, FMNL2, FNDC4, JAK1, JRK, KHDC4, LNP1, MFSD12, MIB2, MLLT11, MTA2, NEIL3, NXPE3, RBBP5, RSPH14, SIRT3, SPOCK3, SPTBN2, SUPT20H, VSTM2B, WFDC2

Column: 41537_2024_439_MOESM2_ESM.xlsx-Supplementary_Data_File_S8-Unnamed_571
Genes (30): ADGRB1, BOK, C1orf216, CACNG3, CBX1, CHODL, CNOT11, DCLK2, FGFR3, FKBP1B, GPALPP1, GRIA1, IRAG1, ITGA7, JPH1, KNG1, LRPPRC, NXPH3, PGBD5, PLPP1, PPT2, RPL9, SASH1, SDE2, SLC25A27, SMARCB1, SNX10, TLN2, TRPC3, TSPAN14

Column: 41537_2024_439_MOESM2_ESM.xlsx-Supplementary_Data_File_S8-Unnamed_572
Genes (29): ACTL6B, ADCY1, AIF1L, C9, CASKIN1, CCNDBP1, CMC4, COL5A3, CPLANE2, CYP27A1, DPM2, E2F8, EDNRA, EI24, GABARAPL1, GLCE, GSTT2, HYPK, KMT2A, KRT19, NRSN1, POMK, PPBP, SERPINF2, SLC68A1, SLF1, SPART, TRIM28, UBQLN1

Column: 41537_2024_439_MOESM2_ESM.xlsx-Supplementary_Data_File_S8-Unnamed_573
Genes (29): ABL1, AKR1C4, AMOT, ANO3, BEND5, CAVIN2, CHD5, CLMP, COL6A1, ETNK2, GRIA2, GSTT2B, MPV17L, NCAM1, NSD3, OLR1, PPP1R3C, RSPH14, SCNM1, SERP2, SMIM45, SPNS2, SRPRA, TCEAL9, TGFB2, TIMP3, TM4SF1, U2AF2, VPS35

Column: 41537_2024_439_MOESM2_ESM.xlsx-Supplementary_Data_File_S8-Unnamed_574
Genes (23): ABHD17A, C6orf136, CCNA1, CHRDL2, DENND1C, DRC5, EHD3, FAM50B, FGF13, GDI2, GOPC, HROB, LHX2, LRRC38, MMP3, PPP1R11, RAI2, RBFOX2, RMP64, SNCA, TAFA5, TMEM160, TNNT1

Column: 41537_2024_439_MOESM2_ESM.xlsx-Supplementary_Data_File_S8-Unnamed_575
Genes (33): AADAT, ACOXL, ANK2, CAP2, CCDC71L, CRLF1, CUL2, DUSP26, DUSP8, FAM124B, GABBR2, GCFC2, GNG4, HGF, HSD17B6, IGF2BP3, ING1, KLHDC8A, LDHD, LPAR1, OGDHL, OPTN, OXCT1, PIP4P2, PLPP1, RAB23, RARRES2, SH3PXD2B, SUCO, TAGLN3, TNR, TSPAN13, VTN

Column: 41537_2024_439_MOESM2_ESM.xlsx-Supplementary_Data_File_S8-Unnamed_576
Genes (24): CIT, COL9A1, COPRS, DENND6A, DPP6, FAM181B, FLT1, FOXS1, H1-0, LGI4, LRP2, MTFMT, PAXBP1, PBX2, PPP2R2B, RANBP6, RAPGEFL1, RIMS4, RNF144A, SCG3, SLC25A4, SMOX, TNFRSF6B, TSPAN5

Column: 41537_2024_439_MOESM2_ESM.xlsx-Supplementary_Data_File_S8-Unnamed_577
Genes (28): ALCAM, C17orf100, CACNG4, CALY, DPY30, EGLN3, ENKD1, FAM241B, GPAT4, GREM2, NAP1L2, NUPR1, PIM1, PRDM1, PRIMPOL, RASAL1, RASD2, RHOF, RSRP1, SF3B6, THNSL1, TNFSF12, TRIM2, USP33, VEGFA, YBX1, ZFYVE16, ZSWIM5

Column: 41537_2024_439_MOESM2_ESM.xlsx-Supplementary_Data_File_S8-Unnamed_578
Genes (31): C1QL1, CACNB3, CAPN5, CFAP36, CIPC, CTIF, DNMT3B, EIF1AX, ID3, LNP1, MSRB2, NCCRP1, NHSL1, NPTX1, PI16, PLAUR, PLCG2, PLPP2, PPP1R11, PPT2, PUDP, PYM1, RFLNB, SLC2A1, ST3GAL5, TFRC, TPM3, TVP23C-CDRT4, VIRMA, ZBTB11, ZNF417

Column: 41537_2024_439_MOESM2_ESM.xlsx-Supplementary_Data_File_S8-Unnamed_579
Genes (31): AADAT, ABRAXAS2, BBS2, BCAS4, CIPC, CLEC2L, CNTD1, CSPG5, DYNC1I1, EPB41, FAM78B, GAMT, GLS2, GON7, HLA-DRB1, HSD11B2, KIF26B, LYNX1, METRN, MMGT1, MMP12, NKAIN4, PSMD5, SACK1G, SEZ6L2, SHC1, SOX18, SV2B, TEF, TIGAR, VEPH1

Column: 41537_2024_439_MOESM2_ESM.xlsx-Supplementary_Data_File_S8-Unnamed_580
Genes (24): ADAMTS4, CCDC141, CPNE9, DZIP1, ERCC6L, FANCC, FSTL1, GABRA5, GLCE, GNAI3, HSPB6, IRAG1, KIRREL1, LRP3, MUL1, PYGM, RASL10B, S100A16, SEC23IP, SPOCK3, SRPRA, TP53, USH1C, USP27X

Column: 41537_2024_439_MOESM2_ESM.xlsx-Supplementary_Data_File_S8-Unnamed_581
Genes (28): ACTR10, ANXA2, APC2, ASIC3, ATR, COL2A1, COL5A3, CRMP1, EMC1, EPS8, FAM114A2, FAM131B, GRIA3, GRK3, ITGB3, ITGB5, MAPK11, MSRB2, PHLDA3, PLPP7, PSME3, PXDC1, RHOV, SH2B2, TEX30, TMEM151A, ZBTB24, ZNF618

Column: 41537_2024_439_MOESM2_ESM.xlsx-Supplementary_Data_File_S8-Unnamed_582
Genes (24): ADORA1, CBLB, CELF6, CEP63, EIF2AK2, FAM114A1, FBXL15, HEY1, KLHL14, MAPK11, NHERF2, OGFOD1, OMG, PCNX4, PEBP4, RFLNA, SELENOP, SEMA6B, SLC4A3, SPI1, SYT2, TBC1D20, TIGAR, TMCC2

Column: 41537_2024_439_MOESM2_ESM.xlsx-Supplementary_Data_File_S8-Unnamed_583
Genes (25): ASGR1, C4orf46, CDK5R2, CELF5, CEP89, CMTM4, EMC2, ERBIN, FLI1, FOXG1, GGT5, HACL1, IMP4, LEF1, NIFK, PCNX1, PHYHIPL, PPM1G, PTPN1, RSRP1, SLC6A8, TGM2, TTYH1, WBP11, ZSWIM9

Column: 41537_2024_439_MOESM2_ESM.xlsx-Supplementary_Data_File_S8-Unnamed_584
Genes (30): ADGRL1, AKIRIN2, ALDH7A1, ASGR1, BRD1, CAMKK1, COPB1, DAP3, DIPK1A, ERRFI1, FZD7, LARP4, LGI4, LURAP1, MLF1, NLRP1, OSBPL6, P2RX4, PDIA2, PHGDH, PLEKHA7, PRRT1, PTPRN, RBFOX2, RGS3, SETDB1, SLF2, STRIP2, WFDC1, WFS1

Column: 41537_2024_439_MOESM2_ESM.xlsx-Supplementary_Data_File_S8-Unnamed_585
Genes (28): ARL14EP, BORCS8, C1QL1, CHTOP, DCPH1, DPM2, EGLN1, FBXO41, FSCN3, GNL3, GPATCH8, ILF3, IQSEC2, KCNF1, LDLRAD4, MOSPD2, MPPED1, MT1F, NCK2, NEBL, PAQR8, PODXL, PRODH, RMP64, SELENOS, SOS1, TCF7L2, WTIP

Column: 41537_2024_439_MOESM2_ESM.xlsx-Supplementary_Data_File_S8-Unnamed_586
Genes (30): APBA1, CRAMP1, DOCK10, FANCA, GCH1, GPR137B, H1-1, KNOP1, LIME1, LSM14A, MFSD2A, MISO1, MTERF3, MTUS1, NSG1, PAK1IP1, PLPP5, PPP1R11, PTPN2, RIMS4, RIOX1, RRAS, SETDB1, SFXN5, SKIDA1, SNX10, STN1, TNS2, TSPOAP1, ZNF704

Column: 41537_2024_439_MOESM2_ESM.xlsx-Supplementary_Data_File_S8-Unnamed_587
Genes (29): ACTN2, ADCY6, ADORA2B, AMPH, BABAM2, BAG6, BRSK2, C1orf216, COL4A5, DCLK2, DDAH1, DPF2, DXO, GLCCI1, GUCD1, HBA2, KIAA0408, KIF11, LLGL1, MATN3, MRPL30, NRCAM, NRXN3, PTPRN, RAF1, RNF5, RTCA, SNCA, USP27X

Column: 41537_2024_439_MOESM2_ESM.xlsx-Supplementary_Data_File_S8-Unnamed_588
Genes (30): ADAP1, ADCY6, ALDH4A1, AMY2B, C2orf72, COL4A6, E2F1, FAM171B, FSD1, HMMR, HOPX, ILRUN, KCNK2, KIAA1191, MCRIP2, MINDY1, MLC1, MYDGF, MYRF, NID2, NR2F1, PCDHGC3, PDGFC, PLCG2, PYM1, SART1, SIX3, SMARCD1, TM4SF1, WWP2

Column: 41537_2024_439_MOESM2_ESM.xlsx-Supplementary_Data_File_S8-Unnamed_589
Genes (28): B3GAT1, CABLES1, CDH5, CHGB, CXCR3, DEFB109B, ERRFI1, FABP7, GABBR2, HASPIN, LDB2, LSAMP, MRPS27, MUSTN1, NMNAT2, NRF1, OSMR, PITPNM3, PRKCH, SLC15A2, SLC25A4, SLC7A1, TDRP, TF, TGM2, USP37, WASHC3, ZNF229

Column: 41537_2024_439_MOESM2_ESM.xlsx-Supplementary_Data_File_S8-Unnamed_590
Genes (29): BNIP3L, BORCS6, C5orf15, CACNG4, CD247, DAB2IP, DPP6, EGLN3, EZH2, FAM219B, FRZB, GAREM1, GPATCH11, LDLR, LSAMP, MFNG, MLLT11, PCDHB14, PRKCD, PRXL2B, SLC35G1, STON1-GTF2A1L, SYNGR3, TMEM130, TMEM200B, TMEM94, TSPAN8, TUBB3, UNC5B

Column: 41537_2024_439_MOESM2_ESM.xlsx-Supplementary_Data_File_S8-Unnamed_591
Genes (32): ARMC1, ATP2B2, ATXN7L3, CLC, CSDC2, DEPP1, DYNC1I1, EFS, FBXL7, ILK, KCNJ11, LCN1, LMNB1, LSM14A, MICAL1, NAP1L5, NECAP1, NICOL1, NKAIN4, NUDCD3, P3H4, PDE9A, PNPO, PRKDC, RAMACL, RIOX1, SCARA3, SLCO2B1, TENM4, VASH2, ZAP70, ZNF610

Column: 41537_2024_439_MOESM2_ESM.xlsx-Supplementary_Data_File_S8-Unnamed_592
Genes (30): ACTR10, ASAP2, CACUL1, CD200, CMTR2, FBXO32, FNDC10, GALNT9, GRIP1, HNRNPH1, IGFBP3, ITGA2B, KASH5, KIRREL1, MAPK3, PACSIN3, PANX2, PLPPR3, PRRC1, RAB6B, RAI2, RHOT1, RIMS4, SEZ6L, SLC41A2, SMOX, SPR, TGM2, UBASH3A, ZSCAN9

Column: 41537_2024_439_MOESM2_ESM.xlsx-Supplementary_Data_File_S8-Unnamed_593
Genes (31): ADAMTSL2, ANO8, ARHGEF4, BAIAP3, CENPE, CES4A, CTIF, CXCL14, DCK, DPM2, ELOVL6, IDH1, INTS11, KHDRBS1, MXD1, NLGN3, NVL, PDZRN4, PLPP7, RAB11FIP4, RND3, RTL10, SACK1B, ST3GAL4, ST8SIA4, STAG3, TMEM178A, TMEM240, TNS2, UBL3, USP27X

Column: 41537_2024_439_MOESM2_ESM.xlsx-Supplementary_Data_File_S8-Unnamed_594
Genes (29): ADGRB1, BOD1L1, C17orf100, C1orf56, C6orf136, CDC73, CELSR2, CITED2, DUSP10, DZIP1, GLS2, GPR37L1, HDGFL3, HPN, HSPA13, IFIT2, LAMP5, LHX2, NAP1L2, NR2F1, PCNX3, PNMA8A, PPT2, PRAM1, RFLNB, RIMBP3B, SLC48A1, ST3GAL4, UIMC1

Column: 41537_2024_439_MOESM2_ESM.xlsx-Supplementary_Data_File_S8-Unnamed_595
Genes (33): ACKR1, ACTN2, BGN, BICRAL, CABP7, CAV1, CCNA1, COLGALT2, DNMT1, FCGR2B, HEY1, LDHD, MAST1, NAXE, NDC80, NELFB, NUDCD1, NUPR1, OXCT1, PHACTR3, PLCB4, PRAG1, PTGFRN, QRICH2, SALL1, SASH1, SDCBP2, TANGO6, THOC6, USP27X, VSX1, ZCCHC8, ZNF883

Column: 41537_2024_439_MOESM2_ESM.xlsx-Supplementary_Data_File_S8-Unnamed_596
Genes (25): AP1M1, ARHGAP23, ARPP21, ARSB, ASB5, C6orf136, CA12, CBLC, CEP55, CYTH2, DBN1, DZIP1, FDX2, GTF2IRD1, ITGA3, KBTBD11, MRNIP, NTSR2, PPP1CB, RBPMS2, RPP25L, SPART, STRIP2, TMEM204, ZNF610

Column: 41537_2024_439_MOESM2_ESM.xlsx-Supplementary_Data_File_S8-Unnamed_597
Genes (30): AMN, ARHGAP39, C17orf100, CDK18, CELF5, CSNK1A1L, CTBP2, EPHX2, GPR27, GRB2, HLA-DMB, MED6, MOSMO, MRC2, MYT1, NDUFAF5, NLRP1, PARP1, PHLDB1, PPM1G, RNF112, RUBCN, SH2D2A, SLC38A5, SMIM11, TCF20, TMCC2, TNFSF13B, TPM2, ZNF610

Column: 41537_2024_439_MOESM2_ESM.xlsx-Supplementary_Data_File_S8-Unnamed_598
Genes (26): ACTR10, CCDC136, CCDC3, CLASP2, COL9A3, COPS3, CTPS2, ELL3, FOXJ2, FZD1, KIFBP, MOBP, MUSTN1, NEDD9, OMG, RBFOX1, RPL10L, RPS3A, RTKN, RTL5, SHROOM2, SMOC1, SORCS1, SYN2, TPX2, UBE2NL

Column: 41537_2024_439_MOESM2_ESM.xlsx-Supplementary_Data_File_S8-Unnamed_599
Genes (31): ABCA3, AP2A2, ARHGAP33, AUNIP, BUB3, CD244, CDCA5, CHRM1, CNTN1, DNPH1, DOK3, E2F1, ESRP2, FRMD3, FSD1, LHFPL6, LLGL1, NRARP, NUP160, OLA1, PALD1, PCDHB14, PLPP3, SMIM45, STXBP6, TMEM97, TNNT1, TPM3, ZBTB14, ZNF704, ZNF724

Column: 41537_2024_439_MOESM2_ESM.xlsx-Supplementary_Data_File_S8-Unnamed_600
Genes (34): AADAT, ABCA8, ALDH1L1, APC2, ATOSB, CAND2, EFHD1, EMC2, ETNPPL, FGF1, GPRASP1, GUCY1A2, IGLON5, IL7R, INKA1, JADE1, JUN, MCC, MED6, NCOA6, NID1, NQO1, PDIA2, PPM1G, PPP4R1, PRIMPOL, PSMA1, PTBP3, RAB11FIP4, RIC1, RTN2, SFI1, SUPT7L, TENM2

Column: 41537_2024_439_MOESM2_ESM.xlsx-Supplementary_Data_File_S8-Unnamed_601
Genes (29): ADGRB1, ATCAY, CA2, CACNA1H, CACNB3, CAPN3, CARTPT, CDC50A, FAM171B, FERMT2, HNRNPF, LSAMP, MED21, MINDY2, MOBP, NUDT1, ODF2L, POU1F1, POU3F3, RHPN1, SHROOM2, SLIT2, SPINT2, TCEAL9, TPM3, TREH, UBE2NL, XRCC5, ZSWIM9

Column: 41537_2024_439_MOESM2_ESM.xlsx-Supplementary_Data_File_S8-Unnamed_602
Genes (29): ANOS1, ARL14EP, ATCAY, CCL5, CIMIP5, CNGA3, COPS2, DDO, DUSP14, FGF1, FZD1, GNAI3, GNAZ, HPCAL4, MAF, P3H4, PLPP3, PPP1R16A, PSMB8, PTPRJ, RAI2, SEMA6C, SETD9, SH2B2, SHISA4, SPR, SYT12, TIGAR, TRIM9

Column: 41537_2024_439_MOESM2_ESM.xlsx-Supplementary_Data_File_S8-Unnamed_603
Genes (25): ABHD8, ALK, CACUL1, CPNE7, GDAP1, HMGCL, IGSF3, JADE1, LEMD3, NELFA, NEXMIF, NHSL1, PCDHGC3, PDSS2, PLPP3, PMEPA1, PNPLA2, RB1, REEP1, SCN2B, SFI1, SLC4A3, SLC9A6, UBE2D3, ZNF22

Column: 41537_2024_439_MOESM2_ESM.xlsx-Supplementary_Data_File_S8-Unnamed_604
Genes (27): ASIC2, COL6A1, CSNK1E, CXCR5, DMKN, FBXO32, GTF2F2, KLHL2, MYH7, MYO1B, MYO1C, NCBP3, NHERF2, NYAP1, ORC4, PER3, PRRC2A, PRTFDC1, RNF157, SKIDA1, SLC4A3, SNCAIP, SPON1, TCAF1, TMEM151A, TMEM254, UGDH

Column: 41537_2024_439_MOESM2_ESM.xlsx-Supplementary_Data_File_S8-Unnamed_605
Genes (30): ADGRL1, AIFM3, CACUL1, CNTD1, GALNT17, GPR137B, GPR27, GYG2, H3C6, HTR1B, MKI67, MTUS1, MYO6, NDUFAF5, NHSL3, PCNX3, PLPP1, PPM1G, PPP2R5A, RECQL4, SELENOP, SERP2, SHROOM2, SLC25A22, TGFBR1, TPM1, TRIP13, TTC5, TTC9B, UBE2N

Column: 41537_2024_439_MOESM2_ESM.xlsx-Supplementary_Data_File_S8-Unnamed_606
Genes (28): ALDOB, AR, ARHGAP33, ASIC1, AXIN2, BABAM2, C18orf54, CAPRIN2, CENPS-CORT, CMTM4, CYP4X1, DACT3, GPR183, HPF1, INKA2, LIMCH1, NAT14, NHERF2, NSD2, PAQR3, PDIA2, PSMD14, S100A9, SCRG1, SEMA6B, SLC6A8, TSPYL1, UBXN2A

Column: 41537_2024_439_MOESM2_ESM.xlsx-Supplementary_Data_File_S8-Unnamed_607
Genes (27): ADORA1, CAMK2N1, CASP6, CAVIN2, CELSR2, CPD, CREBBP, CYP4X1, DNAAF5, DYNLL2, ELN, ERBIN, ERMN, FAM149A, GRM3, HHATL, IGIP, KCNE1, MXD1, NRDC, PIERCE1, PRDX5, RAN, RAPGEFL1, RASL10B, SGO2, TLN2

Column: 41537_2024_439_MOESM2_ESM.xlsx-Supplementary_Data_File_S8-Unnamed_608
Genes (29): CAND2, CLSTN3, CSNK1A1L, CXCR4, CYP27A1, CYTH2, DBNDD1, DNAJC7, EI24, FMNL2, HAS3, ICE1, LHX2, MED10, MRPL3, MTURN, NPPA, NRDC, OLIG2, PACSIN3, RCE1, RFLNB, RNF112, RUNX2, SCG3, SH3BGR, SLCO5A1, SYBU, VASP

Column: 41537_2024_439_MOESM2_ESM.xlsx-Supplementary_Data_File_S8-Unnamed_609
Genes (33): B4GALT5, BABAM2, BICRAL, CDK4, CGNL1, DNM1, DPM2, EHMT2, EMC3, ERRFI1, FKBP10, GPATCH4, GRIA2, HSD11B1L, IRS4, KIAA1958, MEIS3, NAT14, NCAPD3, NDUFAF5, PARD6G, PNMA8B, POMK, PRDM16, RIOX1, RIT2, RNF112, ST18, STAT4, TMEM160, TSKU, UBE2D2, ZSWIM9

Column: 41537_2024_439_MOESM2_ESM.xlsx-Supplementary_Data_File_S8-Unnamed_610
Genes (28): ANK2, APBA1, CALN1, CALR, CCNA1, CHRD, CRLF1, DHRS3, DYNLT1, ELOVL6, ERMP1, GPALPP1, HMGA1, IMP4, KIF26A, LIMCH1, MRPS9, NCAPH2, OSBPL6, PIPOX, PPP1R11, RYR2, SASH1, SESN3, SPNS2, STRAP, SYT7, SZRD1

Column: 41537_2024_439_MOESM2_ESM.xlsx-Supplementary_Data_File_S8-Unnamed_611
Genes (28): ABHD17A, APOB, BABAM2, CAMK1D, CHKB, CLMP, DLGAP3, EEF1AKMT2, EMX2, GPX7, JADE1, MBNL2, MCRIP2, NCAM1, PALM2AKAP2, PLCL1, PLPP1, PNMA8A, PSMC5, RPS19BP1, SCARB1, SELENON, SHCBP1, SMAD4, SUSD6, TFB2M, TICRR, UST

Column: 41537_2024_439_MOESM2_ESM.xlsx-Supplementary_Data_File_S8-Unnamed_612
Genes (26): ACTN2, CFAP36, CHRNA5, CLDN5, COL6A1, COX7A1, FABP3, GNAZ, GNL1, ICE2, IQSEC3, KBTBD11, LIFR, LRCH2, MAD2L2, MGP, NPY1R, OSGEP, PIN1, RAMACL, RNF220, SCFD1, SPATA21, TIMP3, VPS26B, WASF1

Column: 41537_2024_439_MOESM2_ESM.xlsx-Supplementary_Data_File_S8-Unnamed_613
Genes (26): ADGRF5, BHLHE41, C9orf72, CBLN1, CCDC68, CDH5, CFAP210, CHGB, CMSS1, CMTM4, DNALI1, HDAC9, HIKESHI, HLA-E, IRAG1, MDK, NACA, OXCT1, PGBD5, PLPP2, POMK, S100A16, SLC4A3, SRPRA, SV2B, XPO6

Column: 41537_2024_439_MOESM2_ESM.xlsx-Supplementary_Data_File_S8-Unnamed_614
Genes (25): ABAT, BATF3, BICRAL, C2orf80, CMTM4, DBNDD1, DXO, FOXG1, GUCY1A1, LLGL1, NOCT, NOL12, NRG1, PARVA, PHLDA3, PLPP2, PLXNB1, PPIB, PPP1R16B, PRAC1, PYM1, SEMA6B, SLC38A6, SMAD2, SPP1

Column: 41537_2024_439_MOESM2_ESM.xlsx-Supplementary_Data_File_S8-Unnamed_615
Genes (30): AJM1, ALDH5A1, ANK2, CARHSP1, CNR1, CPLANE2, DAO, DDR1, DNA2, DYNC1I1, ERBIN, FCRL4, FZD3, GLT1D1, GUCY1A2, HSD11B1L, IMP4, LAMB2, NAT14, NPC2, OVCH2, PALD1, PEG10, RAB40B, RPRD1A, SEMA6D, STIP1, SYBU, TDG, TMEM240

Column: 41537_2024_439_MOESM2_ESM.xlsx-Supplementary_Data_File_S8-Unnamed_616
Genes (29): ALDH1B1, AMER2, ARHGAP23, BTBD8, CACNA1H, CCDC177, CELF5, CNRIP1, CNTD1, EIF4EBP1, ENTPD3, ERAP1, FAM53B, FOSL2, GAD2, GRIA1, INS-IGF2, MYBPC1, NQO1, P4HB, PPP2R2B, RAPGEF4, RASSF7, SFT2D3, SLC30A5, ST3GAL5, TNS2, WDR62, ZNF346

Column: 41537_2024_439_MOESM2_ESM.xlsx-Supplementary_Data_File_S8-Unnamed_617
Genes (27): ACTN1, AMER2, C1orf115, CDC42BPG, EMC7, ERBB3, FAM241A, HSPA5, LEO1, MARCKSL1, MATCAP1, NCBP3, NT5C3A, NYAP1, PCDHB15, PER3, SCN4B, SHFL, SLC25A15, SLC25A32, SLC35G6, SMARCD1, TMEM254, TUBG1, VIRMA, VLDLR, VSTM2B

Column: 41537_2024_439_MOESM2_ESM.xlsx-Supplementary_Data_File_S8-Unnamed_618
Genes (31): ABHD16A, ABRAXAS2, AR, ARHGEF10L, ARL14EP, CAVIN2, CDKL2, DIRAS2, DNAJC14, ESS2, GFRA1, GNL1, HSD17B4, ICE1, KNSTRN, LARP1B, LARP6, NECTIN1, PPM1G, PPP1R18, PPP2R2B, RAMACL, SCARA3, SDHAF3, SLC25A27, SMARCA4, SYT13, TEF, TFAP2E, VDR, WASHC3

Column: 41537_2024_439_MOESM2_ESM.xlsx-Supplementary_Data_File_S8-Unnamed_619
Genes (30): ACKR3, BRINP1, CACNB2, CCNDBP1, CCNQ, CLDN5, CMSS1, CMTM4, DCLK2, DESI2, DPYSL2, EPS8, FBXO16, FOXG1, GJB6, GPAT4, HSPA1A, KHDC4, NCOR2, PAMR1, PYM1, RASSF3, SH2B2, SMAD3, SMOX, SPINT2, SUMO1, TUBB2B, WASF1, YAE1

Column: 41537_2024_439_MOESM2_ESM.xlsx-Supplementary_Data_File_S8-Unnamed_621
Genes (30): ABCA3, ADCY1, CACNB1, CACUL1, CMTM5, COL9A3, DGCR6, EMC3, GALNT15, GPR162, GRB2, IARS2, IGFBP7, KIFBP, MBD2, NRIP1, NRIP3, OLFM2, PAG1, PAMR1, PCDHB10, PLPP3, RRP8, SHANK1, STS, TAC3, TMEM47, TRAF4, TUBB3, TUBB6

Column: 41537_2024_439_MOESM2_ESM.xlsx-Supplementary_Data_File_S8-Unnamed_622
Genes (27): ARHGAP39, CALD1, CD55, CEBPD, CFAP36, COLGALT2, HDGFL3, HES4, HLA-DQB1, HTRA3, LANCL1, LRRC28, MASP1, MMP2, MYRF, PANX2, PBX2, PCDHB15, PCP4L1, RGL2, SPX, TGFB3, TGIF1, TGM2, TMEM94, TNFSF12, TUT7

Column: 41537_2024_439_MOESM2_ESM.xlsx-Supplementary_Data_File_S8-Unnamed_623
Genes (30): ABHD17A, AGPAT1, ANGPTL4, ANTXR1, ARHGEF10L, CALD1, CFAP36, CIPC, GABRA5, GDAP1, HLA-DQA2, IDE, MAP6, MESD, MGAT3, NCOA1, NR3C1, NRXN2, RHPN1, RPP25L, SEZ6L2, SLC6A17, SLC6A7, SYNC, TEAD2, TLCD5, TMEM200B, TNFSF12, TNS2, UBE2L6

Column: 41537_2024_439_MOESM2_ESM.xlsx-Supplementary_Data_File_S8-Unnamed_624
Genes (30): ADAM9, ANGPTL2, ARHGAP23, BHLHE41, BMPR1A, C2orf72, CCNA1, CDK11B, CEP192, COX14, CPT1C, CXCR5, EP300, FABP6, FZD8, GNAZ, GNL1, IGFBP2, MCRIP1, MFAP2, NHSL3, NLGN2, PLAC9, PPM1G, RPA1, RSPH14, SOX8, TNFRSF25, VSIR, ZNF329

Column: 41537_2024_439_MOESM2_ESM.xlsx-Supplementary_Data_File_S8-Unnamed_625
Genes (27): ACKR1, ARAP2, ARHGEF7, CHGA, CLDN11, COL1A2, DACT3, DNAJA2, EPHA3, FAM120A, LARP6, MAPK10, MAPK9, MGAT3, MYC, OLFML3, PTMA, RAB23, SELENON, SGIP1, SMIM20, SVOP, TCF19, TGM2, TMEM178A, TPM3, ZFHX4

Column: 41537_2024_439_MOESM2_ESM.xlsx-Supplementary_Data_File_S8-Unnamed_626
Genes (30): ACKR3, B3GLCT, C6orf136, COL9A1, CRCT1, CTIF, ERRFI1, FAM13B, FBRS, FBXL15, GRIA1, HOXA7, IMP4, KAZN, KHDC4, KIFBP, LGI4, LSM14A, MRNIP, NATD1, P2RX4, PAG1, PALM2AKAP2, PLK3, PSRC1, SCARA3, SLCO2B1, SUB1, TRIM25, TSC22D3

Column: 41537_2024_439_MOESM2_ESM.xlsx-Supplementary_Data_File_S8-Unnamed_627
Genes (25): CARMIL2, CNOT10, CTNNA2, DCPH1, DLG1, GPHN, GPRIN2, ICAM5, LIPC, MIEF2, OR8D1, PACRG, PPM1G, PRXL2B, PUDP, PXYLP1, SGCB, SLC7A5, SYT5, TCF20, TNS2, TRIML1, TVP23C-CDRT4, UTP11, VWA5B2

Column: 41537_2024_439_MOESM2_ESM.xlsx-Supplementary_Data_File_S8-Unnamed_628
Genes (26): ACKR1, AHSP, CCDC177, CHAF1A, CISD3, CLASP2, CNRIP1, CPT1C, GDF10, GPATCH11, GPRASP2, HEXIM1, KLHL2, LAMP1, LRRC4, MAL2, NCS1, OSBP2, PHGDH, PLXNA4, SDC1, SELENOS, SMAD3, TM4SF1, UBAP1, ZNF804A

Column: 41537_2024_439_MOESM2_ESM.xlsx-Supplementary_Data_File_S8-Unnamed_629
Genes (27): ADD2, ADGRG1, ALAS2, ATP2B2, BICRAL, CACNB3, CCDC177, COL16A1, CPT1C, DHX9, DPM2, HLA-DRA, ILDR1, MTTP, NHSL1, NT5E, NYNRIN, PITPNM3, PURA, PVALB, RAB21, RFLNB, TCN2, TMEM240, TMOD1, TSPAN18, USP9Y

Column: 41537_2024_439_MOESM2_ESM.xlsx-Supplementary_Data_File_S8-Unnamed_630
Genes (28): AP2A2, APLNR, ASPN, ATF3, AUNIP, CCDC177, CCNE1, COPS9, EDNRB, FYN, HERC2, HSP90B1, KIF11, KLHDC9, MAP6D1, MOB1B, MT1F, NAT14, NBEA, OGDHL, PDGFB, RAB40B, RGS5, SDS, SELENON, THBS2, VPS11, WNT10B

Column: 41537_2024_439_MOESM2_ESM.xlsx-Supplementary_Data_File_S8-Unnamed_631
Genes (29): BICDL1, CAMKK1, COL6A2, CYRIA, DNAAF1, EMC2, FBXO32, HEY2, HIF1A, HPF1, IMP4, KHDRBS3, LDHD, LPCAT1, LRP8, MAP1B, MFSD2A, MLXIPL, MOB3C, NDUFAF8, NKX6-2, PIK3R3, RAI2, RAPGEFL1, SLCO1A2, TM4SF1, WASHC3, ZNF587, ZNHIT6

Column: 41537_2024_439_MOESM2_ESM.xlsx-Supplementary_Data_File_S8-Unnamed_632
Genes (33): AADAT, AKT3, APBA1, APOLD1, CDRT4, CHTF18, CIBAR1, CIT, CLIP2, COL6A1, DPP3, EFCAB5, FAAP20, FAT4, GALNT16, ITGB8, KCTD2, KDR, MFSD2A, MINDY1, NAPRT, PALD1, PNPLA2, PTPRS, RAB26, REEP1, RIMS4, RSPH1, RTL10, SNX22, SPON1, TRIP4, ZNF329

Column: 41537_2024_439_MOESM2_ESM.xlsx-Supplementary_Data_File_S8-Unnamed_633
Genes (27): C11orf96, CA12, CDKL2, CORO6, CXCR5, DPM2, EFHD1, FN1, GABRA1, KBTBD11, LMO3, MXD1, NID1, PDIA2, PLCD3, POLDIP2, PROM1, RAB40B, RASL12, REPS2, SELENON, SERPINA3, THEM4, TIAM2, TM4SF1, USP13, VAT1

Column: 41537_2024_439_MOESM2_ESM.xlsx-Supplementary_Data_File_S8-Unnamed_634
Genes (26): ANTXR1, AP2B1, APBA1, AXIN2, CASKIN2, CELSR2, CEMIP, CX3CL1, DDX21, GLCE, KCNJ9, MAPKAP1, MSRB2, NQO1, PCNX3, PRDX4, RAB11FIP4, RARRES2, RNF5, STON1, TBC1D9B, TMEM54, TOX, TRUB2, TUBB6, YKT6

Column: 41537_2024_439_MOESM2_ESM.xlsx-Supplementary_Data_File_S8-Unnamed_635
Genes (27): AMOTL2, C12orf43, CLSTN3, CMC4, CNTD1, COPS5, DAB1, GNB1, GNL1, GRIP1, HDHD2, JRK, KLK6, KNDC1, MCUR1, PLEKHH1, PMEPA1, PPM1G, PRDX1, PRKCA, PTPRZ1, RASL10B, RNF157, SDC1, SLC6A8, SOX18, VSTM2B

Column: 41537_2024_439_MOESM2_ESM.xlsx-Supplementary_Data_File_S8-Unnamed_636
Genes (32): ABHD6, AP2A2, ARHGAP33, ASPDH, BIN2, CASKIN1, CAVIN2, CCNQ, CFAP20, CNTNAP1, COP1, DACT1, FAM217B, FHOD3, GLCCI1, GPR6, GRIA2, HCN2, HIKESHI, HSPA9, KCTD1, KIF3C, LAMP5, OARD1, PLK1, S100A9, SEMA3E, SF3B6, SPNS2, STXBP6, WASHC4, ZNF229

Column: 41537_2024_439_MOESM2_ESM.xlsx-Supplementary_Data_File_S8-Unnamed_637
Genes (26): AGO2, AMER3, ARPP19, BMAL1, CARD19, CHGB, ELOVL6, ENKD1, FAM241B, FUT5, HDGFL3, LRATD1, LSAMP, MT1F, PRIMPOL, PSMA1, RAB26, REEP2, SEMA6C, SEZ6, SLA, SPART, SPINT2, TRO, USP7, VPS26B

Column: 41537_2024_439_MOESM2_ESM.xlsx-Supplementary_Data_File_S8-Unnamed_638
Genes (32): ADAP1, ALCAM, APBA1, CIPC, DNAAF8, DPYSL4, EFNB2, FMNL2, FZD3, GTF2A2, HDAC3, HYPK, ICAM5, INA, MAPK1, MYT1, NQO1, NUPR1, PDZRN3, PLGRKT, PLPP1, PROSER2, PSMA6, RSPH9, RTL10, SPINDOC, TCEAL9, TMEM240, TMEM54, TUB, UQCC3, ZNF704

Column: 41537_2024_439_MOESM2_ESM.xlsx-Supplementary_Data_File_S8-Unnamed_639
Genes (26): BABAM2, CDC25B, CNTD1, CORO6, FOXN4, HDGFL3, HSPA1B, ICE1, IGFBP3, LPA, MCFD2, MMP2, MRM3, MSRB2, NMNAT2, PHYHD1, PNPLA2, PREP, PSMA5, RALB, RCAN2, SMIM10, TCF4, TUG1, UBE2I, WWC1

Column: 41537_2024_439_MOESM2_ESM.xlsx-Supplementary_Data_File_S8-Unnamed_640
Genes (25): BORCS6, CACUL1, CNRIP1, DNAJC12, EI24, EIF4E2, EPHA3, INAFM1, LAMB2, LHFPL6, LHX2, MAK, PELP1, PLPBP, PXYLP1, RIOX1, SLCO1A2, SYT5, TESC, TMEM204, TPM2, TSPAN5, UPP1, USP2, VWA5B2

Column: 41537_2024_439_MOESM2_ESM.xlsx-Supplementary_Data_File_S8-Unnamed_641
Genes (26): ADCYAP1R1, ALDH1L1, ANTKMT, CEP170B, DCPH1, DTNA, EEF1AKMT2, EFNA2, GLS2, LDLRAD3, LSM14A, MRPL57, PCP4, PDIA4, PIAS1, PLPP3, PSRC1, PTGR1, RSPO1, SPTLC1, STRBP, TOX3, TRIQK, TUBB3, YAE1, ZNF124

Column: 41537_2024_439_MOESM2_ESM.xlsx-Supplementary_Data_File_S8-Unnamed_642
Genes (33): ADAMTS4, AMBP, AMIGO3, AUNIP, BHLHE41, CAMK1G, CAVIN1, CCDC92, CX3CL1, DDX31, DENND6B, DRD1, ERBIN, FHL2, GASK1B, GPC6, KCNRG, KHK, KIF18A, LAMP5, LSAMP, M6PR, MFAP2, MPC1, NAXD, NOLC1, PAMR1, PAXBP1, PDK4, PDZRN3, RCAN1, VAMP1, ZNF483

Column: 41537_2024_439_MOESM2_ESM.xlsx-Supplementary_Data_File_S8-Unnamed_643
Genes (31): ACTR10, APC2, ATCAY, ATP2C2, ATP8A1, BANP, CADM1, CD200, COXFA4L2, DDR1, DDTL, EIF4G1, GABRD, INKA2, MAPK11, MESD, MINDY2, PRXL2B, RAB5B, RTL8B, SEC14L2, SEC61B, SHISAL1, SMIM8, SPX, TERF2, TMEM132A, TRAPPC12, TUG1, USP27X, ZNF704

Column: 41537_2024_439_MOESM2_ESM.xlsx-Supplementary_Data_File_S8-Unnamed_644
Genes (26): ALDH1L1, CCNQ, CDON, CMC4, EBF4, HIP1, ID4, IMP4, INTS11, JMJD6, LNP1, LTBP1, LYNX1, MACO1, NUAK1, PCDHGB4, PLPP5, PNMA8B, PPP1R11, RAC3, RBBP6, SELENOH, STAT1, SYNPR, THSD7A, TRIM32
